Paper: PMC6280139
Source: Rummagene, which extracts columns of genes from supplementary tables. Genes are given as human symbols even where the study used another organism, and not in the table's order.

Column: noy024_suppl_supplementary_information.docx-1-Unnamed_0
Caption: and RNA samples were obtained from the longitudinally passaged GC cultures, as specified in **Supplementary Table S1**  Click here for additional data file
Genes (32): HSPH1, IDH1, IDH2, IFITM1, IFITM3, IGF1R, IGF2, IGF2R, IGSF10, IKBKE, IKZF1, IKZF4, IL2RA, IL2RB, IL2RG, IL6, IL6ST, IL7R, INHBA, INPP4B, IRAK4, IRF2, IRF4, IRS2, ITCH, JAK1, JAK2, JAK3, JUN, KAT6A, KDM4B, KDM5A

Column: noy024_suppl_supplementary_information.docx-1-ABCB1
Caption: and RNA samples were obtained from the longitudinally passaged GC cultures, as specified in **Supplementary Table S1**  Click here for additional data file
Genes (31): ABCC2, ABL1, ABL2, ACVR1B, ACVRL1, AGTRAP, AIP, AKAP9, AKT1, AKT2, AKT3, ALK, AMER1, AMPH, APC, APEX1, AR, ARAF, ARFRP1, ARID1A, ARID1B, ARID2, ASXL1, ATM, ATP11B, ATP4A, ATP6V0D2, ATR, ATRX, AURKA, AURKB

Column: noy024_suppl_supplementary_information.docx-1-AXIN1
Caption: and RNA samples were obtained from the longitudinally passaged GC cultures, as specified in **Supplementary Table S1**  Click here for additional data file
Genes (28): ADGRB3, AXIN2, AXL, B2M, BAP1, BARD1, BAX, BAZ2B, BCL2L11, BCL2L2, BCL6, BCL9, BCOR, BCORL1, BCR, BIRC2, BIRC3, BLM, BMPR1A, BRAF, BRCA1, BRCA2, BRD4, BRIP1, BTG1, BTK, BUB1B, EMSY

Column: noy024_suppl_supplementary_information.docx-1-CARD11
Caption: and RNA samples were obtained from the longitudinally passaged GC cultures, as specified in **Supplementary Table S1**  Click here for additional data file
Genes (31): CASP8, CASR, CBFB, CBL, CBLB, CBLC, CCDC178, CCDC6, CCND1, CCND2, CCND3, CCNE1, CD274, CD74, CD79A, CD79B, CDA, CDC27, CDC73, CDH1, CDK12, CDK4, CDK6, CDK8, CDKN1A, CDKN1B, CDKN1C, CDKN2A, CDKN2B, CDKN2C, CEBPA

Column: noy024_suppl_supplementary_information.docx-1-CEP57
Caption: and RNA samples were obtained from the longitudinally passaged GC cultures, as specified in **Supplementary Table S1**  Click here for additional data file
Genes (31): CHD1, CHD2, CHD4, CHD7, CHEK1, CHEK2, CHIC2, CIC, CIT, CREBBP, CRKL, CRLF2, CSF1R, CSMD3, CSNK2A1, CTCF, CTNNA1, CTNNB1, CUBN, CUL3, CYLD, CYP19A1, CYP2A6, CYP2B6, CYP2C19, CYP2C9, CYP2D6, DAXX, DCC, DCUN1D1, DDB2

Column: noy024_suppl_supplementary_information.docx-1-DDR1
Caption: and RNA samples were obtained from the longitudinally passaged GC cultures, as specified in **Supplementary Table S1**  Click here for additional data file
Genes (30): DDR2, DDX3X, DICER1, DIS3L2, DMD, DNMT3A, DOT1L, DPYD, DSE, EED, EGFR, ELMO1, EML4, ENO1, EP300, EPB41, EPCAM, EPHA2, EPHA3, EPHA5, EPHA7, EPHB1, ERBB2, ERBB3, ERBB4, ERCC1, ERCC2, ERCC3, ERCC4, ERCC5

Column: noy024_suppl_supplementary_information.docx-1-ERG
Caption: and RNA samples were obtained from the longitudinally passaged GC cultures, as specified in **Supplementary Table S1**  Click here for additional data file
Genes (31): ABRAXAS1, ERRFI1, ESR1, ESR2, ESRP1, ETV6, EXOC2, EXT1, EXT2, EZH2, EZR, FANCA, FANCB, FANCC, FANCD2, FANCE, FANCF, FANCG, FANCI, FANCL, FANCM, FAS, FAT1, FAT3, FBXO11, FBXO32, FBXW7, FGF1, FGF2, FGF3, TENT5C

Column: noy024_suppl_supplementary_information.docx-1-FGF4
Caption: and RNA samples were obtained from the longitudinally passaged GC cultures, as specified in **Supplementary Table S1**  Click here for additional data file
Genes (31): FGF10, FGF14, FGF19, FGF23, FGF5, FGF6, FGF7, FGF8, FGF9, FGFR1, FGFR2, FGFR3, FGFR4, FH, FLCN, FLT1, FLT3, FLT4, FN1, FOXA1, FOXL2, FOXO1, FOXP1, FRS2, FSTL5, FUBP1, FZD3, GABRA6, GAS6, GATA1, GATA2

Column: noy024_suppl_supplementary_information.docx-1-GATA3
Caption: and RNA samples were obtained from the longitudinally passaged GC cultures, as specified in **Supplementary Table S1**  Click here for additional data file
Genes (31): ADGRA2, G6PD, GATA4, GATA6, GEN1, GID4, GLI1, GNA11, GNA13, GNAI2, GNAQ, GNAS, GNAT2, GOPC, GPC3, GPR78, GREM1, GRIN2A, GRM3, GRM8, GSK3B, GSTP1, GXYLT1, H3-3A, H3C2, HGF, HNF1A, HOXB13, HRAS, HSD3B1, HSP90AA1

Column: noy024_suppl_supplementary_information.docx-2-KDM5C
Caption: and RNA samples were obtained from the longitudinally passaged GC cultures, as specified in **Supplementary Table S1**  Click here for additional data file
Genes (34): KDM6A, KDR, KEAP1, KEL, KIAA1549, KIF5B, KIT, KLC1, KLF6, KLHL6, KMT2A, KMT2C, KMT2D, KNSTRN, KRAS, KREMEN1, LAMA2, LCK, LMO1, LPAR2, LRP1B, LRRK2, LTK, LYN, LZTR1, MAGI2, MAGI3, MAGOH, MAP2K2, MAP2K4, MAP3K1, MAP3K4, MAP4K3, MAP7

Column: noy024_suppl_supplementary_information.docx-2-MAPK1
Caption: and RNA samples were obtained from the longitudinally passaged GC cultures, as specified in **Supplementary Table S1**  Click here for additional data file
Genes (33): MAPK3, MAS1L, MAX, MCL1, MDM2, MDM4, MED12, MED13, MEF2B, MEN1, MET, MIER3, MITF, MLH1, MLLT3, MPL, MSH2, MSH3, MSH6, MST1R, MTOR, MUC16, MUTYH, MYC, MYCN, MYD88, MYO18A, MYO1B, NBN, NCOA2, NCOR1, NEK2, NELL2

Column: noy024_suppl_supplementary_information.docx-2-NF1
Caption: and RNA samples were obtained from the longitudinally passaged GC cultures, as specified in **Supplementary Table S1**  Click here for additional data file
Genes (34): NF2, NFE2L2, NFKBIA, NIPA2, NKX2-1, NKX2-8, NKX3-1, NOTCH1, NOTCH2, NOTCH3, NPM1, NRAS, NRCAM, NRG1, NSD1, NT5C2, NTRK1, NTRK2, NTRK3, NUP93, OR5L1, OTOP1, PAK3, PALB2, PAX5, PAX7, PBRM1, PCBP1, PCGF2, PDCD1LG2, PDGFRA, PDGFRB, PDK1, PRKN

Column: noy024_suppl_supplementary_information.docx-2-PDZRN3
Caption: and RNA samples were obtained from the longitudinally passaged GC cultures, as specified in **Supplementary Table S1**  Click here for additional data file
Genes (35): PHF6, PHOX2B, PIK3C2B, PIK3CA, PIK3CB, PIK3CD, PIK3CG, PIK3R1, PIK3R2, PLCG2, PMS1, PMS2, PNP, POLD1, POLE, POT1, PPARG, PPM1L, PPP2R1A, PPP2R2A, PRDM1, PREX2, PRF1, PRKAR1A, PRKCI, PRKDC, PRPF40B, PRSS8, PSMB1, PSMB2, PSMB5, PSMD1, PSMD2, PTCH1, PTEN

Column: noy024_suppl_supplementary_information.docx-2-PTGFR
Caption: and RNA samples were obtained from the longitudinally passaged GC cultures, as specified in **Supplementary Table S1**  Click here for additional data file
Genes (35): PTPN11, PTPN12, PTPRD, QKI, RAC1, RAC2, RAD21, RAD50, RAD51, RAD51B, RAD51C, RAD51D, RAD54L, RAF1, RANBP2, RARA, RARB, RARG, RB1, RBM10, RECQL4, RET, RHBDF2, RHEB, RHOA, RICTOR, RIT1, RNF43, ROS1, RPS6KB1, RPTOR, RUNX1, RUNX1T1, RXRA, RXRB

Column: noy024_suppl_supplementary_information.docx-2-RXRG
Caption: and RNA samples were obtained from the longitudinally passaged GC cultures, as specified in **Supplementary Table S1**  Click here for additional data file
Genes (35): S1PR2, SAMD9L, SBDS, SCN11A, SDC4, SDHA, SDHAF2, SDHB, SDHC, SDHD, SEC16A, SEPTIN9, SETBP1, SETD2, SF1, SF3A1, SF3B1, SH2B3, SHH, SHOC2, SLC22A1, SLC22A2, SLC31A1, SLC34A2, SLC45A3, SLC7A8, SLC9A9, SLCO1B1, SLIT2, SLX4, SMAD2, SMAD3, SMAD4, SMARCA4, SMARCB1

Column: noy024_suppl_supplementary_information.docx-2-SMARCE1
Caption: and RNA samples were obtained from the longitudinally passaged GC cultures, as specified in **Supplementary Table S1**  Click here for additional data file
Genes (34): SMC1A, SMC3, SMO, SNCAIP, SOCS1, SOS1, SOX10, SOX2, SOX9, SPEG, SPEN, SPOP, SPRED1, SPTA1, SRC, SRSF2, SSTR1, STAG2, STAT3, STAT4, STK11, SUFU, SUZ12, SYK, SYNE3, TACC3, TAF1, TAS2R38, TBX20, TBX3, TCERG1, TCF7L2, TERT, TET2

Column: noy024_suppl_supplementary_information.docx-2-TFG
Caption: and RNA samples were obtained from the longitudinally passaged GC cultures, as specified in **Supplementary Table S1**  Click here for additional data file
Genes (35): CCN6, GALNT17, MYO18A, TGFBR2, THSD7B, TMEM127, TMPRSS2, TNFAIP3, TNFRSF14, TOP1, TOP2A, TP53, TP53BP1, TP63, TPM3, TPM4, TPMT, TRAF5, TRIO, TRRAP, TSC1, TSC2, TSHR, TYK2, U2AF1, U2AF2, UBR3, UGT1A1, USP16, USP25, VCL, VEGFA, VHL, WEE1, WNK2

Column: noy024_suppl_supplementary_information.docx-2-WRN
Caption: and RNA samples were obtained from the longitudinally passaged GC cultures, as specified in **Supplementary Table S1**  Click here for additional data file
Genes (20): WT1, WWP1, XPA, XPC, XPO1, XRCC2, YAP1, YES1, ZBED4, ZBTB2, ZFHX3, ZIC3, ZMYM3, ZNF2, ZNF217, ZNF226, ZNF473, ZNF595, ZNF703, ZRSR2

Column: noy024_suppl_supplementary_information.docx-3-Gene
Caption: and RNA samples were obtained from the longitudinally passaged GC cultures, as specified in **Supplementary Table S1**  Click here for additional data file
Genes (11): ATM, ATRX, EGFR, IDH1, MYC, NF1, PDGFRA, PIK3CA, PTEN, RB1, TP53
